Paper: PMC13724441
Gene lists read by software from the paper's tables and supplementary files (Rummagene). Names were converted to human gene symbols, whatever the organism studied; row order is not kept.

Column: v1.xml-Table_1-Gene
Genes (5): CEBPA, SRSF2, KIT, RUNX1, TET2
